Gene lists read by software from the paper's tables and supplementary files (Rummagene). Names were converted to human gene symbols, whatever the organism studied; row order is not kept.

Genes (60): AGT, NDST1, NCAM2, WFIKKN2, HP, CA3, PTGFRN, CAPG, CACNA2D3, SERPINA3, CA6, ITIH5, CNTN4, HGF, CCDC126, FAP, NEO1, FAM177A1, RNASE1, LILRA4, CST3, IL1RN, LRIG3, C9, CNTN5, KNG1, AMBP, NELL1, RNASE4, ENPP5, NAGPA, FAM20B, AHSG, LRG1, LSAMP, THBS2, RIDA, KL, BCAN, CRP, SLITRK3, CTSV, HPGDS, B4GALT6, FN1, GDF15, SPOCK2, TNXB, PXDN, ISLR2, CKM, CLEC3B, ATP1B2, BOC, OAF, TMEM132D, B4GALT2, ADAM23, RTN4R, MET
Column: aa-22-1036-file002_afad024.docx-0-Gene
Caption: and the list of proteins enrolled were shown in Figure 1 and supplemental files (**Tables S1**)  Click here for additional data file

Genes (12): PRDX1, AHSG, IL6ST, C1QC, ACADM, TNFSF12, PCBD1, APOC3, FBLN5, HSPB1, IL6R, C3
Column: aa-22-1036-file002_afad024.docx-1-Gene
Caption: and the list of proteins enrolled were shown in Figure 1 and supplemental files (**Tables S1**)  Click here for additional data file

Genes (8): IL6R, FBLN5, APOC3, AHSG, HSPB1, C1QC, PRDX1, ACADM
Column: aa-22-1036-file002_afad024.docx-4-Proteins_1
Caption: and the list of proteins enrolled were shown in Figure 1 and supplemental files (**Tables S1**)  Click here for additional data file

Genes (10): BCAS3, ZNF800, CREB5, BAIAP2, ATAD5, AXIN2, ABCA6, BRSK1, AMZ1, SSH2
Column: aa-22-1036-file002_afad024.docx-7-N_Gene
Caption: and the list of proteins enrolled were shown in Figure 1 and supplemental files (**Tables S1**)  Click here for additional data file

Genes (5): HGF, TNFSF12, ISLR2, HP, ATP1B2
Column: afad024.nxml--Gene
Caption: effect on sarcopenia; however, currently, two available compounds that targeted HGF were its inhibitors (**Table 1**)  Druggablilities and clinical development activities of causally associated proteins [54]HPATP1B2ISLR2TNFSF12HGF

Paper: PMC9949583
